Paper: PMC7794220
Gene lists read by software from the paper's tables and supplementary files (Rummagene). Names were converted to human gene symbols, whatever the organism studied; row order is not kept.

Column: 41598_2020_80084_MOESM1_ESM.docx-3-European_birthweight_BW_Childhood_body_mass_index_CBMI_9
Caption: 7% as eQTL related, 20% as TFBS related and 51% as DHS related (Table **S1**)  Supplementary Information
Genes (6): NCOA1 ADCY3 HMGA2 EBF1 LMBR1L FPGT-TNNI3K

Column: 41598_2020_80084_MOESM1_ESM.docx-4-European_birthweight_BW_Childhood_obesity_COB_9
Caption: 7% as eQTL related, 20% as TFBS related and 51% as DHS related (Table **S1**)  Supplementary Information
Genes (17): FAIM2 TMEM18 POMC C4orf33 PMAIP1 NCOA1 SEC16B TMBIM6 BCDIN3D FPGT-TNNI3K FTO MC4R NCKAP5L GNPDA2 DNAJC27 EFR3B ADCY3
